Gene lists read by software from the paper's tables and supplementary files (Rummagene). Names were converted to human gene symbols, whatever the organism studied; row order is not kept.

Genes (18): CSE1L, FAM107B, FOXO1, TADA2A, MTHFD1L, ABCC1, RBMS3, PTK2, HSDL2, NBAS, WDR7, USP36, CPEB3, FAM120B, ARPC1B, NOL10, ZFR, DSTYK
Column: mmr-17-06-7661.nxml--Gene_symbol
Caption: of top 10 differently expressed circRNAs and 12 circRNAs associated with miR-15a and miR-506 (**Table III**)  The characteristics of top 10 differently expressed circRNAs and 12 circRNAs associated with miR-15a and miR-506TADA2ANOL10FAM120BMTHFD1LRPPH1ZFRPTK2NBASCSE1LDSTYKRBMS3FAM107BFOXO1WDR7ARPC1BHSDL2ABCC1LINC00340CPEB3USP36

Paper: PMC5983963
